Source: Rummagene, which extracts columns of genes from supplementary tables. Genes are given as human symbols even where the study used another organism, and not in the table's order.

Genes (5): TGFB1 IGF1 VDR COL1A1 COL2A1
Column: ar316.nxml--Genetic
Caption: In recent years, new polymorphisms in other candidate genes, such as IGFI [44], COL1A1 [**3**]  Candidate gene polymorphisms associated with osteoarthritispolymorphismVDRCOL2A1COL1A1ERaTGFB1IGF-IAggrecan proteoglycan

Paper: PMC128904
